Paper: PMC6107967 (part 2 of 3)
Gene lists read by software from the paper's tables and supplementary files (Rummagene). Names were converted to human gene symbols, whatever the organism studied; row order is not kept.

Column: 12864_2018_5016_MOESM1_ESM.xlsx-Table-S1b_enhancers_in_GM12878-closest_gene
Genes (1390): NEDD9, SLC30A5, ST8SIA4, IRF8, PIK3AP1, U2AF1, CHD7, UBE2E1, EXOC2, ZFAND2A, ARF6, TSN, PUM3, NR2F2, TBCC, SLC12A9, DNAJB6, TRAPPC9, GBE1, YJU2B, POLE4, RALGAPA2, ZNF93, TCTN1, LGALS3, PHLPP1, HDAC2, SRGN, SKA1, ZNF875, LPIN1, CTSB, TCAIM, HNRNPA0, ISLR2, MSH2, PPP1R21, SLC7A11, ZNF32, KANSL1, SUMF1, PTS, LRBA, MTRES1, SMIM15, GCNT1, SSBP2, NHERF1, HSFX2, CYTIP, MSH6, HAVCR2, ZNF41, SLC12A7, HERPUD2, UBE2NL, NUDT9, ARID5A, BFAR, BSDC1, WDR26, RHOB, LMNB2, PTP4A1, AOPEP, ZNF217, TUBA1C, TMEM63A, GNL3L, ERAP1, C4orf33, SLC38A10, GNA12, FCHSD2, MPHOSPH8, IPO7, ALG2, RNASET2, IRAK1BP1, RIC1, CLDND1, CXXC5, MORN3, IL1R2, CD53, UBE3A, STK17B, CBFA2T3, PPP4R2, MYC, SFMBT2, GTPBP4, SLC35C1, EIF1, ME2, SPRING1, C12orf43, NFAT5, SFPQ, NECTIN1, ATG101, RPN1, PABPC4, RESF1, CPEB4, KDM2A, GPR132, NBPF15, USP18, ZNF280B, ZFAND6, NOMO2, CTNNB1, STT3B, RAD1, TBC1D5, ARHGAP18, ATP1B1, SIRPA, AGPAT3, PEX2, NDUFV2, PUDP, GGA1, MID1IP1, DNAJA2, SDC1, FOXN2, CD2AP, CLIC4, AKIRIN2, AEBP2, SKIC8, EZR, HMGXB4, RPL39L, AGPAT2, RASAL3, DHFR2, CTSC, CLMN, MECR, DDHD1, STAT2, WIPI2, TIPARP, OSGIN2, FAM120B, ETS1, COP1, SH3BP5, ARHGAP11B, SP1, DST, SPTSSA, TCL1A, TMSB4X, UBXN7, CSF1, CLIP4, AKT3, SLC20A1, AAK1, SLC6A6, LEMD2, TBC1D22A, DUSP3, KLF3, CCL5, PAM, RASGRP1, MDH2, CPEB2, EEF2K, ECHDC3, LLPH, RIPOR2, LPIN2, EML4, ZNF141, MORF4L1, ATP11B, HSD17B12, DENND3, CD180, RHEB, FOXJ2, PRKCB, ST6GAL1, ZMYND8, KIAA0040, ZFAND3, NARS1, ETV3, SOCS3, RNF34, HNRNPLL, TCEANC, SLAMF6, DUSP2, ZNF267, HUWE1, GALNT1, APC, RDX, B9D1, TACC1, SAXO6, INTS6, PRMT2IP, ZBTB21, STING1, KCNA3, MAGED1, CDC42EP3, BCAS4, SETBP1, POU5F1B, COMMD7, OPA1, MAP3K9, TRAF3, FOXO1, FBXO48, CXCR5, TUBB6, STRIP1, TP63, NUDCD1, C5orf15, LIMK1, CAMK2D, GLRX3, ARGLU1, METTL2B, PIK3CB, PAG1, CCDC61, FAM161A, ARHGEF5, P2RY10, POMP, CDYL2, TMCC3, CDK6, GDAP1, PFKP, ITCH, MFHAS1, DHRSX, PLEKHF2, CCNL1, SYK, PRKAB2, ADRB1, LYRM9, TBC1D2B, TMEM51, STAG2, TRIM27, USP15, HBS1L, ZBTB18, GSAP, FUNDC1, COA1, KATNAL1, TRPV2, PSEN2, BLNK, AHR, PSIP1, TNFSF10, YWHAQ, MRPL48, STC2, FLYWCH2, CTNNA1, NECAP2, PCNX1, PREPL, PRRC1, RHOBTB2, PPTC7, AZIN1, TANK, ODF1, ADGRG5, SIK1, FUCA2, TDRD3, FYN, RIOK2, TRERF1, PIK3R5, FOS, LITAF, JAK2, CDKN1A, HSPH1, SGMS1, PHKA2, RUFY3, DENND4C, MED13, MDM4, NFKBIZ, CEACAM1, NFE2L3, BCR, GSE1, GALNT2, SEC24D, FUT8, CHMP4B, PLAUR, CXXC1, MAPK8, ZNF592, PPP4R1, PPP2R2D, IFI6, NTMT1, KCTD7, PIK3C2A, RNPC3, B4GALT4, TREX2, TMSB4Y, FAM174B, MAP3K1, PRAG1, RMDN2, PARP16, MAP3K8, SOD2, KHDRBS1, TMEM167A, TMEM170B, MYLIP, BMP4, MPEG1, FEZ2, MARCKS, FAM185A, KCNC3, RHOT1, KPNA2, CLIC6, EEIG1, DIPK1A, ZNF629, CITED2, GLTP, HUS1, SEC13, NSD1, MRPL1, VRK1, PLCG1, FOXN3, RFC2, TEX2, SLAMF7, VASH2, MAP3K7, DIPK2A, VAMP4, MS4A7, NCF2, DAAM1, PLEKHG7, NEMF, VPS13C, UTP11, CNTROB, LANCL2, NCOA3, TFRC, MACC1, UBE2E3, CAB39, HHEX, P2RY1, NXT1, SDE2, PLLP, RBBP8, LHFPL2, LRP12, API5, SAP18, NCOA1, CLN8, DYRK2, PTPN1, DNASE1L3, ARID1B, ZBTB32, BNIP3L, TIMM21, ROCK2, BOD1, SLC2A5, ARHGEF7, ETFBKMT, ELOVL5, UTP18, POGK, MYBL2, IL19, REXO2, EFNA5, PRR14, ZFP90, PIM1, SNX2, H2BC12, RPLP1, AKR1A1, QTMAN, PLXNA1, MAPK6, MRPL19, LEO1, BTBD1, PTEN, TMEM200A, SPIN4, VTA1, EGLN3, GNG2, CEP20, GIMAP6, FMR1, FDX1, CEBPB, PRRC2B, JUN, ACBD5, GYPC, TMED10, ASPSCR1, CHM, S100A11, PEDS1-UBE2V1, APOL6, ANKDD1A, RPP30, DNMBP, USP3, BASP1, AGFG1, FAM81A, BCL2L11, ZNF518B, MYCBP2, RUNX3, MRPL45, EED, CPOX, NUB1, IDS, RASA1, TLE3, REEP5, RYBP, BCL3, ARHGEF12, EGR2, LYPLAL1, ZNF827, RMI2, ARL4C, INCENP, BCAR3, PKDCC, HIPK3, ASCC3, MIX23, RPS24, ZFP36L2, BHLHE40, ZNF638, PIK3R1, GOT2, SNX19, KLF9, TRIM41, MIER1, HMOX1, WNK1, BUB1, PPP5C, IFIT1, EIPR1, HLA-DQB1, OTUD3, B3GNT2, MELK, PPCS, IFITM3, LRP6, MED7, ERRFI1, RSRP1, HLA-DRB1, TIPE1, UTP3, CCR9, UCK2, CARD11, GIMAP2, TFAM, MBNL1, CERS4, DUSP4, MMD, ACSF3, TET2, HNRNPF, DUSP16, TNFAIP3, GRAP, KYNU, CWC27, MPPE1, LBR, TNFRSF13B, MYO1E, HSPA13, TBX19, ARHGAP44, COQ2, RPS14, GPD2, STARD13, LYN, APOBEC3A, IL22RA2, SORD, TTC5, FTH1, AK4, DCP2, TRIO, COX17, NLRP2, GTF2H5, PNP, SMAD2, TSLIG3B, SYF2, RANBP6, SEC14L1, ASL, IRF2, PABPC3, N4BP1, MKLN1, RAP1B, RHBDD2, PIK3R3, FMNL1, SEL1L3, GLDC, STX2, CHI3L2, METAP2, MTF2, PWWP2A, FARS2, PTP4A2, ORAI1, CNTRL, EIF2AK1, TTC23, ITPKB, EPN2, TMEM18, FAM91A1, RPL37A, METTL14, LRRC37A, RRP12, TIPIN, PIP4K2A, GOLGA8B, YY1, IFRD1, PLCL2, FRG1, ZEB1, MICA, NAIF1, REST, GOSR2, TMX1, DENND5B, GPCPD1, XPA, E2F3, DENND1A, CTIF, ZNF318, CCDC122, IQGAP2, PRPS1, CTTNBP2NL, SMIM12, PCNX4, CMSS1, POLI, LARGE1, HES1, ZNF608, ZNF184, RILPL2, DAPK1, GADD45B, CEP72, SKAP1, DDX6, KRAS, SOX9, PRR18, KLF7, MKS1, PPP2R2A, KLF6, KRABD4, IL12A, RGS1, NT5DC3, ARHGAP5, TFAP4, RNF24, TARDBP, OCIAD2, HLA-DRA, PRDM1, PPCDC, ARHGDIB, ELF2, FLNB, YIPF5, CDV3, STK38L, GLT1D1, SCMH1, TMEM135, LRIF1, EVI5L, SLC39A13, IMPA2, SEMA4B, RFC3, BLTP1, RNF19B, FRRS1, CDC40, CROCC, CD44, SNX10, GPHRB, SOX4, ADCY7, TPCN2, GRHPR, TWF1, DHRS7B, HS1BP3, CR2, AP3M2, SHLD1, UBXN2B, RRAGB, RBM47, PMAIP1, EDN1, TMEM230, NOMO1, CREB1, FOCAD, ZFX, SORL1, UGCG, UBE2I, NRIP1, ELOA, TOP3B, SBNO1, TXNIP, NAPG, HDGFL1, PYROXD2, IKBKB, PSTPIP1, B4GALT5, CENPC, LAPTM5, TMEM131, DNAJC7, GTF2F2, ALCAM, CLNK, ZFPM1, IGF1, DUSP1, BATF, CD99, SEPHS2, GDAP2, TRAM1, CD82, MGLL, LRRC37B, RIPK2, UQCRC2, SYNPO, ARHGAP25, TNFRSF19, XTBD1, FAM174A, PUM2, TARBP1, LEMD3, RCBTB2, ADGRB1, RHOQ, CNOT2, BHLHE22, MPLKIP, THAP10, RAB11A, CCDC43, SH3RF1, WDR44, GTF3C5, SCAF8, LCP1, SLC25A33, ARAP2, CSTF2T, RAB10, ZNF713, ZNF709, KCP, SP4, PARK7, PRMT6, GLRX, CD58, GATB, TMEM268, ANKRD30BL, TRAF3IP3, TRIP13, MGST3, SDR39U1, ASMT, SMIM20, ERAP2, GCNT2, FAM53B, PBDC1, NUP42, BUB3, ZNF281, IFNAR2, DAD1, MAP2K3, PTMS, RNF14, SERTAD2, HSPA9, RIOX2, ACTB, GPR174, KLHL36, ID2, CYP1B1, THAP12, BLM, NSFL1C, NCOR2, ZNF395, ZNF445, FAHD2A, BUD13, URB2, AK2, SFSWAP, IL1B, NME8, ZNF337, IL3RA, CGAS, VPS37C, RRP7A, NRBF2, LRIG3, SLC38A2, THOC2, SHCBP1, BRD1, EPC1, CRBN, GOLGA8A, RHOV, PSD4, RBBP7, TOMM20, ZNF473, DSG2, THEM4, TPP2, IL20RB, SPRY1, EEA1, DDX3X, GK, AKAP11, VRK2, SLC16A11, TASP1, AACS, HIVEP3, SCARB1, CREB3L1, ZNF692, EXPH5, ZFAND5, PEF1, CCR6, FCRL5, HLA-E, NR3C1, AP2S1, SV2B, RUFY1, TRIM6-TRIM34, ZNF354B, S1PR1, EZH2, SCAMP1, JAG1, INSIG1, AMN1, TOLLIP, RGS6, SSTR2, EDEM1, MAT2B, CTDP1, TAF4B, STK11IP, KIF2A, ZCCHC2, EPS15, PARP8, ERGIC1, ZNF699, LRIG2, IFNGR1, RNF168, QKI, BCL2A1, PDHA1, TBL1XR1, MRTFA, MCM3, CD40, PHLDA1, YTHDF3, CALM1, ACAD8, RHEX, SLC30A1, TFB1M, RBPJ, MRPS2, ATF7IP, DMXL1, PLCG2, NEU3, PPP1CC, ARHGEF18, KATNB1, RNF38, TXN2, SLC25A38, QSOX2, TCF7, ZFP36L1, DAXX, SNAP23, PPP1R3B, GPAM, ZNF516, OXA1L, PFDN4, SPRED2, CCNG1, NUP35, MEX3C, PARN, VEGFA, ERLIN2, SLC4A7, ZNF213, ADSS2, ZNF322, TOP1, BLK, CCND1, FCER2, IRF2BPL, ABR, KLHL29, DRAM1, GRAMD1B, IL10RA, SSBP3, SLC9A8, CYBB, AP1B1, KLHDC4, STRBP, YEATS4, TBPL1, IRF4, KAT6B, COPS8, RGCC, CRYL1, SERF1A, PTTG1, ADAM10, CD69, POLR3A, SEMA6A, KCNK1, ST3GAL1, ZNF485, BTLA, BCKDHB, AP1G1, XPO1, ECHDC1, TAGAP, HDHD5, CDKN2A, CKAP2L, FYCO1, MRM1, XPNPEP1, SNX5, NAA25, UBE2E2, FAM3C, KIAA0930, CSF2RB, SIRT4, WEE1, DPH3, ZNF254, SSR3, FOSB, CCDC167, ZRANB1, RPF1, ZFAT, SOCS1, CEP85L, NAMPT, ASCL1, CHD6, CCL22, RREB1, HDDC2, SMNDC1, BMF, RALBP1, MRPS6, POP1, ARL11, OXSM, TCEAL9, KIAA1586, RNASEH2B, RAPGEF2, HAAO, LY9, RCSD1, CBLB, CAPG, MYH9, NUP210, RRBP1, SDHC, ABCD2, PREX1, ABI1, FAM114A2, DYNC2I1, SAP30L, IKZF2, KLHL2, WASHC2A, PIK3C3, SRFBP1, MEF2A, SLFN11, SUCO, ORMDL1, GARNL3, HSPA6, SETD3, CIITA, PHKB, SARAF, MED10, CCDC91, ERCC4, RBMX, ZC3H12C, SAV1, TPD52, DDR1, MTDH, ID3, ZNF706, PPIE, ZNF343, FAM76B, BCL2, BCORL1, ATP6AP2, SLC35A5, GLCCI1, C2CD5, TRIB1, COA7, ZNF724, RAB14, TMSB10, PTER, MED13L, NEDD1, TBCA, SKA3, MAP3K4, ABT1, FSCN1, ODR4, CD1D, PCGF5, MEF2C, ZC3HAV1, CYSTM1, ATP6V1H, WNT5B, LMBRD1, PPM1K, RIPK1, IL2RA, XRCC4, HAUS5, G3BP2, MYO18A, DLG1, RCN1, STK24, TSC22D2, ZFHX3, ITPR2, LRP8, RALGPS2, FBXL14, ATL2, FBXO33, KCTD6, AP1S2, TMEM106A, WDFY4, TYW2, CEACAM21, H3-3A, PTMA, TAB2, ACSL3, TXNL1, BDH1, ZNF286A, BDP1, DYRK1A, MATR3, SUGT1, ADO, TNFSF9, BTN3A2, RNASE6, SLC41A2, TRUB1, ARID1A, ANXA11, JARID2, LSM14A, FOXP4, VCL, MSH4, LCP2, WAPL, AGAP9, INPP5F, FIS1, KCNMB2, EIF5, EBF1, CCDC28A, C12orf76, PICALM, USP9X, PDCD1, BMP2K, CYBRD1, STX11, HLA-C, ENC1, TEX10, OR2T4, HOXB2, AKAP13, ZNF175, NINJ2, C5orf63, CCNG2, NAP1L1, SEC61B, CNR1, CDCA7L, SLC19A1, UBE2G1, DNAJB5, TEDC1, INSIG2, GCFC2, CAMK1D, TTF2, SIRT1, USP22, CDK17, PTPRC, BTG2, LMNB1, CD200, ZNF227, CYB5R3, PPP2R5A, SLC1A1, BCOR, RFX1, NAB1, PDCD6IP, CASP3, SRSF10, DCTD, TRMT44, ITGB1, TPGS1, TRIM69, RNF20, MTG1, CYRIB, C6orf62, EEF2KMT, LAMP2, POU2AF1, IER3, TRAK1, TARS3, TIPRL, SH3BP2, GRAMD4, CACNA1E, XYLT1, AP4E1, KDM4C, KCNA1, ECPAS, TBC1D3, CALM2, SUV39H1, CCR7, GLRX5, CSNK2A2, DUSP10, SPARC, TCF3, FOXC1, TRIT1, CKLF-CMTM1, PAPOLA, RAI1, MSL3, UBE2D2, HMGA1, NFAM1, CBX8, BICRA, ZNF678, PITRM1, TNFRSF1A, NFKBIA, HMG20A, TMEM123, CCNY, CCNE1, IER5, NRROS, UTP14A, XRCC2, ZNF697, DDI2, C11orf24, LRRFIP1, P2RX4, SPTLC2, HLA-DOA, GNAI3, IKZF1, MGAT4A, C7orf25, RC3H1, ALDH1B1, PSMC4, JADE2, GYG1, MRPL58, ABHD10, LGMN, SMARCA2, CCND2, POGZ, BCL11A, ZNF2, DOCK7, ACADVL, TRIM52, MICU2, PDGFB, TVP23A, CRYGS, NIN, ARL5A, LRRC32, PIP5K1B, TNFSF11, CETN3, MTX2, MRPS18A, KCMF1, KIAA0513, RPS6KA4, CXCR4, PIAS1, ALPK2, PDGFA, HIVEP1, ATF7IP2, KLF13, ABCA10, DUSP22, ZDHHC20, CHST2, AKTIP, ZNF800, PDLIM1, HLA-DQA1, SYVN1, GHITM, RAB8A, MYB, HMGN3, HNRNPA3, RUNX1, ZNF117, RGS9, WSB1, ARHGAP12, TUBGCP5, LPCAT1, SLC2A3, PLCXD1, ANKRD10, DUSP5, UBR2, ANKRD46, TBC1D30, MALT1, SLC39A10, FBXO28, TES, MBD5, EID2, UPF2, MANBAL, TBC1D1, UBE2V2, TMEM62, PSAP, MAX, PREP, ZNF200, LMO4, ZMAT3, RRAGC, CCR1, PAIP1, INF2, GRAPL, COG3, CAPRIN1, PTCD2, RNF157, CCDC71L, CPSF2, SPN, SCAPER, PDE7A, SC5D, CDK14, SIAH1, GTF2I, CABLES1, CCDC69, NANS, CALCOCO1, TOB1, NEK6, LARP4B, LAS1L, FAM111B, ZNF717, TREML2, JPH4, ATF3, OSBP, PPM1A, MIS18BP1, LBH, APBB1IP, PRKAR1A, HERC1, ITGA4, SEPTIN9, CDC27, ACSL4, SPOPL, TMEM156, ENDOD1, TNRC6A, ANKRD9, SYPL1, SHB, TESPA1, BBS4, SEMA4D, ERGIC2, RHOH, SP3, ZBTB5, TGDS, RBX1, IGF2R, CD83, SPSB1, PDP1, MFF, SGPP1, C1GALT1C1, SUB1, RNF19A, CUX1, TLR10, B4GALT1, HEY1, NDST1, PDCD1LG2

Column: 12864_2018_5016_MOESM1_ESM.xlsx-Table-S1c_enhancers_in_U2OSrep1-associated_gene-50kb
Genes (295): OSMR, SLC44A3, CCNE1, CREB3L1, FJX1, ELF2, MRPL33, EFR3A, EDN2, UGP2, PTK2, EFNA5, TFAP2A, ATG14, ID1, ANKRD1, SMURF2, GNA13, ZNF706, KLF6, ZCCHC24, HDAC2, FIGN, NFAT5, HERC4, JPH3, ARSJ, LCMT1, VEGFC, PTPN1, DNAJB6, ANKRD30BL, APOL6, MAP2K3, SMAD3, ZFP3, ZNF185, RREB1, CSNK1D, LTBP2, TMEM200C, IRF2BP2, SRP9, APOBEC3A, USP12, PHLDB2, ZNF200, NR4A2, KLHL8, ANKRD33B, ANXA5, ZNF736, STARD3, ABL2, SPRED2, ANKRD10, RC3H1, ZNF343, ZNF217, ZNF532, CDC42EP3, MRTFA, RASL11B, NOTCH1, MMD, ZFHX3, UBE2E2, EIF1, GOPC, PIM1, TNS3, ALS2, EEF1A1, KCMF1, EDN1, GALNT15, PMEPA1, PAK4, PTMA, UACA, MICAL2, CD70, SLC4A7, AKT3, SUB1, F3, JADE2, GCNT2, FGF2, PRICKLE2, ASPHD2, THNSL1, IFIT3, SOCS3, HAPSTR1, SYCE1, TEX19, MFSD1, ASPH, ETV4, S100A11, ASAH1, EEPD1, ARL4A, TRAM2, ELFN2, ERBIN, TSPYL5, NFIA, CTDSP2, PARP16, CLIC4, KCTD7, SMN2, PALM2AKAP2, F2RL1, TNRC6A, CCDC150, NOTCH2, ATOH8, ID2, NEFL, RNF19B, RHOBTB3, CYP24A1, EMP1, CLIP4, KIAA1671, SAV1, LEMD2, RAP2B, MAP3K2, TRIM2, HSD17B12, PLAUR, MCM5, TOP1, ZNF213, TIAM2, NTF3, UBASH3B, NF1, ZNF383, HIVEP1, PISD, RYBP, EPB41L3, ROPN1, CROCC, KLF7, PGRMC2, CYTH3, TMEM106A, RHOB, ENAH, OPTN, FOXP4, FOXN2, ZNF184, EPC1, BHLHE40, ACTN1, FAM135A, CDKN1A, KRT80, NCOA3, ZFP36L1, RBFOX2, MSANTD3-TMEFF1, PPP1R12A, MYO1B, GLS, BICDL1, WASF2, TAF1B, NAP1L1, PLEKHG3, TXNIP, GNA12, FLNB, LIF, FGF8, IER5, TPPP, ALDH1B1, HEY1, NBPF15, ITGAV, SPCS3, GSX2, FOXJ2, ARHGAP29, FZD5, PLAU, ADGRL1, CBX7, CSNK1A1, TNK2, BHLHE41, MRPS22, PTGFRN, VPS8, PIK3C2A, CNTRL, POTEG, SPACA6, EML4, BICRA, TGFBI, ZNF445, JUN, UGCG, SSR3, TRIM27, SUV39H1, PWWP2A, ZSWIM6, TENT4A, NDUFB4, DOCK5, AMOTL2, CITED2, IFNGR1, CTTNBP2NL, ELOVL5, COL6A2, GOLM1, TPM1, BTN3A2, TM4SF1, COL1A1, AZIN1, PTP4A2, IGFBP5, AKIRIN1, BCAS4, AATF, DHRS7B, TSC22D2, PSAP, TRAK1, ALDH1L1, EEA1, UBR2, PDP1, PARD6B, RNF24, WEE1, SYCE1L, CYB561, PGM2, ITGB1, SLC2A3, ZFAND2A, KLHDC4, SYT14, TRIB1, OMA1, DUSP1, SLC39A10, NAB1, EPS15, AMIGO2, SIRT1, EPN2, PARK7, CTSB, YWHAZ, MPRIP, MAP3K8, GPD2, LACTB, RMI2, TGDS, INPP5A, ATF7IP2, GATB, IFRD1, CCNL1, H2BC12, PMP22, METTL14, HIBADH, TMEM9, HPSE, IER5L, ERRFI1, SMOC2, KLF9, ARL4C, CD9, SEMA4B, SPARC, LRP6, LSM14A

Column: 12864_2018_5016_MOESM1_ESM.xlsx-Table-S1c_enhancers_in_U2OSrep1-closest_gene
Genes (981): ACTN1, UBR5, SERTAD4, IL1RAP, ZFPM1, DRICH1, ERRFI1, HLA-E, JARID2, ZBTB35, PGM1, ALDH1L1, RBPJ, RPL3, NDUFV2, ZNF343, DCTD, KCTD3, IGFBP5, ZBED11, PBX2, FLNB, TMEM65, NFIA, SPRED1, VPS8, TIAM2, THNSL1, MICU3, MMUT, ITGB8, SEC14L1, PLK2, FOSL2, HPSE, SIK1, HACD1, ARL6, HNRNPF, TNFAIP3, RNMT, PTPRU, ZNF445, HDAC11, EEF1A1, TPM1, ID3, CLIC4, PSAP, DGKE, EXOC1, POGK, KPNA2, ZFP36L2, TGFBI, EDN2, ASB7, CCDC71L, FLYWCH2, KDM2B, PPP2R3A, ATP6V1B2, MRPL48, ASCC3, TRIM2, DAG1, FZD2, AOPEP, MMADHC, RAP2B, PLD1, CDCA7L, PARD6B, ANGEL1, XPA, TXNL1, FJX1, C1D, ZNF706, ZNF76, ARAP2, CECR2, COL6A2, BHLHE40, CLIP4, BDH1, MAP3K14, HMGA1, CASD1, AMOTL2, C6orf120, RBMS1, PLAUR, TSLIG3A, ZFPM2, CCN1, RAPH1, HGSNAT, CD55, VTA1, TRIO, PRP4K, SERPINH1, ERCC4, ATP2B4, ELOVL6, CAV2, TRAPPC9, RHOB, SLC35G5, STEAP3, RGMB, ZNF213, G2E3, PIP4K2A, PNMA2, GATA3, CNTNAP3B, TJP1, NBPF14, SLC30A5, MMD, NF1, CDC42EP3, KLHL25, NOG, NSUN7, TTC8, HMGA2, VPS13C, ARHGEF10, PGM2, METTL22, XTBD1, S100A6, MTRF1L, EMP1, PRDX3, GOLM1, SNX18, JPH3, TERF2IP, NEMF, BTG2, KCNQ5, LTBP2, ZFP36L1, ACAA2, ASPH, ID1, ARID5B, KLHL8, HDAC2, PMEPA1, FAM111B, MRPL33, MRPL39, NBPF15, TNFRSF1A, SIRPA, TSC22D1, LYPLAL1, MAGEA4, ODR4, WDR26, TLE3, CWF19L2, TM4SF1, VEGFC, MTPAP, PDGFRA, TBPL1, PKDCC, MFGE8, EML4, GLUD2, SMN2, ARSI, HNRNPA0, BAMBI, ZNF32, JAG1, SMAD2, USPL1, ITM2C, TPD52, TOP1, AKT3, WTAP, ZNF579, WEE1, EFNA5, AZIN1, CDKN1A, CYTH1, LRRC37A, TMEM158, PPP1R21, HAPSTR1, NCOA3, PIMREG, MED15, AATF, INTS1, SLC16A1, PARP16, NDUFA9, EIF2AK1, PRAG1, MTCH1, ARHGAP5, ZNF516, KPNA3, HERC4, STAU1, ETS1, SCAPER, ZNF736, LACTB, MAP2K2, HIF1AN, ZNF532, NKX2-2, EIF1, KLF9, FOS, SBNO2, THBS1, ID2, ZNFX1, SLC67A2, TAF1B, ZFHX4, TLNRD1, SMNDC1, TMEM94, GPR39, NDFIP1, SMOC2, TRIM27, JADE1, RNF24, BHLHE41, SLC2A3, ZNG1B, HMGXB4, RASA1, PHLDB2, SOCS3, STAC, VMA22, SCML2, KDM4C, DDIT4, OPTN, SNX5, TGDS, RBBP8, HIBADH, TFB1M, H3-5, ATG14, MOCS1, SUV39H1, NTF3, SFXN1, METTL15, FZD5, RAD18, CDH2, LRRFIP1, CCDC50, LCTL, IRS1, ARL4C, IFTAP, IL12A, SEMA4B, APOBEC3A, COQ2, SATB2, SEPTIN5, USP27X, KRAS, EVA1A, SMARCAD1, CAND1, AKIRIN1, THAP12, EPB41L3, VANGL1, SSBP2, ATP8B3, LIF, PRICKLE2, PSAT1, UBASH3B, PFDN4, JPH4, MSRB3, JAGN1, PDE5A, ABHD13, CCNL1, PARPBP, ACVR2A, RTN4, GBE1, LMNA, REST, DCTN6, UGCG, HELZ, EPC1, TRMT44, COL22A1, AADAT, MYH10, DUSP1, ZNF2, FOXG1, NCOA2, NFAT5, GNA12, H2BC12, FSCN1, BOD1, MYO10, ARL2BP, ACSF3, IFRD1, TBX3, CREB3L1, RC3H1, GNAI1, SCARB1, PRICKLE1, ALCAM, GPC1, PIK3C2B, LRATD2, TTC33, FRMD6, TMX4, XPNPEP1, DNAJC13, CD70, CTSB, TM2D3, SNAP23, OMA1, ELL2, FIS1, CITED2, RAD23B, STARD3, ANKRD33B, EIF3E, ERGIC1, SOX9, SIKE1, WDR75, PAQR3, SS18, TNFRSF21, ROS1, SYCE1L, TOMM20, HES1, GLS, SLC44A3, LPIN3, SPRED2, SP1, TAB2, PITPNB, PMAIP1, COPB1, DORIP1, TCIM, PHLDA1, EDN1, ALG10B, ANKRD1, IRF2BPL, ELOVL5, FANCL, CDKN3, TFG, CBX7, KIRREL1, ETV4, CHMP2B, EPS15, LEMD2, GCLM, ZBTB10, HSD17B12, PAM, PMP22, GNA13, AXIN2, GUF1, CD47, LIFR, CLIP2, PTP4A2, BICDL1, TRIM41, MTCL1, ZNF33B, FOXJ2, PPP1R14C, TENT4A, CUX1, METTL4, MRPL46, YWHAZ, APP, DUSP10, ALG10, RNF144A, SPDL1, INSIG2, SSR3, LCMT1, SMG1, GALNT15, CCDC150, ERI1, NOTCH1, CDC5L, SEL1L, SLC4A3, MSANTD3-TMEFF1, MAP9, KCNG1, ITGAV, MTR, QDPR, TSLIG3B, SC5D, TLN2, ELAC2, ATP23, RGMA, RNF19B, PXDC1, PARK7, RUNX2, CYTH3, JUN, TRAM2, OGFRL1, UBE3A, SLC25A33, IER5L, THNSL2, VAMP7, ERF, IRF2, TMEM123, RAB9A, CGGBP1, DHCR7, BICRA, CHRAC1, IFFO2, ALS2, USP12, OCIAD2, MAP3K8, ZHX2, LMNB2, TAF13, COPRS, CSNK1A1, JCAD, METTL14, PML, SACS, NXT1, PRRC2B, SIRT4, SNX19, SUCO, MEIS1, SLC38A6, KDM6A, ALDH1B1, SUCLG1, TBL1XR1, IGF1R, KIAA1671, CHM, UBR2, ZC3H12C, PTGFRN, SLC1A4, IER3, BAIAP2L1, NECTIN3, TRIB1, VPS26A, PSIP1, COL5A1, PRKAR1A, CPSF6, ARPP19, ZBTB5, MRPL52, BEX3, CENPC, ZNF200, ZNF697, ZCCHC24, RMI2, YIPF5, TFAP4, TRIM52, CREB1, ACKR3, KLF10, HNRNPA2B1, TRIM32, SHB, SUB1, CXXC5, AMIGO2, LNX1, TMEM9, PIK3C2A, ZNF184, HIVEP1, IL6ST, ANXA1, LRFN3, EDIL3, OSBPL9, PTPRK, PWWP2A, RNF122, FGF2, GPR157, DCBLD1, MYO1B, SERTAD2, ATP9B, PTK2, SYT14, TPGS1, OSBP, RFK, PTBP2, MICAL2, CYP24A1, FOXN2, PARN, YPEL2, SRP9, THOC7, VAPA, ABL2, HROB, KLF3, NET1, SPCS3, TSPAN17, MTIF3, BTN3A2, LRP6, KLF7, NFRKB, TPPP, LRIG3, BCAS4, ZFP3, LAMB3, TMEM200C, TUB, BSDC1, WNT5A, LRRC4C, PLXNA1, CSF1, EPN2, NAXD, ZFHX3, TFAM, CHCHD4, FAM209A, SOX17, PNPT1, TBC1D1, CCNE1, CYB561, SRD5A3, UBE2E1, TNRC6A, NCOA1, SLC35A5, VRK2, HMGB2, BZW2, LRRC1, NRF1, ANXA8, CDYL2, DNAJB6, MPRIP, ACOT11, N4BP1, WSB1, TRIB2, IFIT3, ENC1, USP9X, BBX, POTEG, MAF, ZFP64, ADGRL1, PPFIA1, UBE2E2, CARD18, ZNF629, ARL4A, SOX4, ERGIC2, CTPS1, IGF2BP1, CSNK1D, ANKRD30BL, PIK3R1, ELF2, DCBLD2, B3GALNT2, FAHD2A, CALM2, AP2S1, RPS14, CCZ1B, DUSP5, NDUFS6, FANK1, PLAU, RPIA, SIRT1, MKRN3, MAP4K4, CD46, CCND2, RBX1, SLC38A2, MAP2K3, MSL3, FAM135A, PDP1, NDRG1, METAP1, TRDMT1, RUNX1, DNAJB9, IRX3, NKX3-1, RYBP, HMGB1, PTMA, AMN1, CYRIB, ANAPC1, PALM2AKAP2, SLC20A1, METTL2B, CNTROB, ZEB1, DNPEP, MBNL2, SPSB1, WASHC2A, PGRMC2, RSRP1, RUMY2, MTA3, CUL3, MRPS22, TRPS1, TEX19, PRKCH, NOPCHAP1, RDH10, GOSR2, ASMTL, DENND4C, RASL11B, TPTE, ICE1, TNK2, SLC4A7, LPIN1, UGP2, PIM1, STAG2, MITF, MTDH, TLE1, ZNF618, TXNL4B, PRKAB2, ITGB1, NAP1L1, HOXB2, MED13L, EFR3A, ALDH7A1, NEFL, WASF2, RAPGEF2, IER5, ZSWIM6, ADGRL2, IFNGR1, BCOR, MTAP, RHOT1, CHORDC1, DNMT3B, STING1, KLF6, C16orf95, PTPRS, SACK1G, AGAP1, PLEKHG3, PLEKHO1, TSHZ3, LLPH, GCNT2, GOPC, RALB, ANKRD10, EPHB4, BAGE5, SLC6A6, INHBA, HBS1L, ATOH8, UACA, FOXD1, RBM33, MDM4, PIK3CB, CDRT4, MYC, JADE2, PABIR2, TPCN2, KIF18A, PPIE, SORBS1, YWHAG, PLS3, PPP1R12A, ZFAND2A, TOR1B, THEM6, NUAK1, RREB1, RBMS3, S100A11, ZNF383, HS1BP3, APOL6, LINS1, SLC1A3, PTPDC1, CPEB2, MIB1, ALG14, KCTD7, METTL6, ZNF438, MAGED4B, ERBIN, FBXO28, GSTP1, FGF8, F2RL1, BNC2, UBE2V2, CFAP144, ELP1, FBXO33, ANXA5, PABPC3, INPP5A, NPAS2, C11orf71, TTC23, GASK1B, WNT6, RBFOX2, ZNF236, CCDC122, BNIP2, ZNF185, IL7R, TMEM231, RAB3GAP2, TMEM135, HMG20A, FAT1, UTP18, PITRM1, ST6GALNAC5, F3, GSE1, RRAGB, POFUT3, RB1CC1, GJA1, CPEB4, SPACA6, ZNF281, CDC27, MAP3K2, MTBP, TIMCC, PREX1, HAPLN1, AP5M1, PAK4, GPD2, ELFN2, KRABD4, FBXO32, HMOX1, CTDSP2, SDHD, PEDS1-UBE2V1, TSC22D2, ZBTB20, SMPD4, WWC1, ENAH, SMIM13, PAWR, AUTS2, EIPR1, ADRB2, EZH2, RHOBTB3, SBNO1, FLRT2, SMURF2, NAB1, MAX, RIPK2, SH3BP4, WWP1, CHAC2, KLHL29, MSH2, DAB2, TNS3, BOD1L1, C6orf62, TSN, PLPP3, POLE3, NOTCH2, SYCE1, TFAP2A, NDUFB4, RPL22L1, TMEM18, OSMR, HSPA13, TXNIP, ATF7IP2, IPO7, SMAD3, CROCC, GATB, GJB3, SAV1, ANTXR2, NUDT10, PISD, NR4A2, GOT2, HSPH1, MCM5, FBXO45, ARID1B, TBC1D22A, MAPK1IP1L, FRG1, IRF2BP2, NKD2, GLRX, FIGN, DMRTA1, KCMF1, B4GALNT4, ZNF608, GSX2, TUBB2B, CNTRL, CCDC34, PDGFA, PTPN1, PREP, CTBP2, ACSL3, ASPHD2, ARHGAP29, ROPN1, KLHDC4, SPARC, RPS24, ARID1A, COL1A1, TRAK1, SVIL, KRT80, CCT4, CDC45, CDNF, MFSD1, CTTNBP2NL, ZDHHC7, NR1H2, HEY1, ASAH1, EEPD1, SH3GLB1, SLC39A10, CDK14, ZNF217, U2AF1, FGF18, TSPYL5, ZNF638, DOCK5, PRR14, DHRS7B, COPS8, AGFG1, SDHC, RAP1B, BCAR3, CD9, DACT1, PABPC1, DEPDC1, ZFAT, MRTFA, EEA1, FOXP4, TUBA1C, ZNF675, CHD7, ASB13, RAB4A, LSM14A, NFKB1, TMEM106A, AP3S1, PTCD2, RLIG1, FOXK1, ARHGAP12, METTL27, MED30, PODXL, SNAI2, ARSJ, SSTR2, ZNF703, PTPN21

Column: 12864_2018_5016_MOESM1_ESM.xlsx-Table-S1d_enhancers_in_U2OSrep2-associated_gene-50kb
Genes (335): PDP1, ITGAV, HSPH1, FOS, ZFP36L1, PSAP, ATP2A2, RBMX, CBX7, TXNIP, POTEG, PLAU, PROCR, DNAJB6, BICDL1, TEX19, CREB3L1, NT5C2, IFI16, ANKRD30BL, BLTP1, PPP4R1, COL1A1, RNF19B, MAP1B, SLC2A3, PTMA, ACTN1, NFAT5, NBPF15, NOTCH2, DUSP1, RNASE1, ELFN2, GATB, CCDC150, UBASH3B, SRPX, GATAD1, NBPF9, LRP6, PGM2, STARD3, KLHL8, JADE2, FOXP4, BHLHE40, H2BC12, TMEM106A, EPS15, OPTN, ZNF217, UBR2, ADAM19, PTP4A2, ZNF438, AFF4, KLHL29, ZSWIM6, HDAC11, EIF1, TPPP, SYT14, FGF2, MAF, RHBDD2, RC3H1, CTDSP2, CYP24A1, KRT80, ERBIN, MGA, INPP5A, DDX18, TCIM, NEFL, YTHDC1, SRP9, EPN2, NAP1L1, UBE2E2, COL6A2, KIAA0930, TIAM2, HEY1, NDUFB4, TM4SF1, GNA13, JPH3, RMI2, ENAH, FBXL14, ERMP1, SNX27, KLF6, RYBP, PIK3C2A, NEDD4, CNEP1R1, GNPNAT1, ALDH1L1, ZNF185, AKIRIN1, BTN3A2, COL5A1, APOL6, AMN1, KLF7, LSM14A, CCN4, NTF3, ASPHD2, CEP20, UTRN, SNX6, SLC4A7, DHRS7B, ANKRD33B, NEU3, GPR157, EDN2, ARSA, PMEPA1, YY1, FJX1, TGFBI, THNSL1, YWHAQ, ERRFI1, HIVEP1, GOPC, CYTH3, SUV39H1, SEMA4B, ATG14, BCL3, SLC44A3, COL5A2, PWWP2A, HUWE1, ZNF713, CLN8, TOP1, AATF, ID2, DDX43, BHLHE41, ARSJ, ETV4, CITED2, FIGN, RGS4, ADGRL1, PLAUR, ZNF343, PARP16, KCMF1, NCOA3, CNTRL, ARL4C, ANKRD10, ZFHX3, PTGFRN, MRPS22, KCTD7, ZNF33B, CDK17, KIAA1671, HIBADH, TRIB1, QSOX2, PPP1R1C, PGRMC2, MAP3K14, CD9, MTHFD2L, HSD17B12, LIF, SMURF2, GABBR1, LIMD1, AMOTL2, GNPDA1, MFSD1, TNS3, ZNF213, ANXA5, SEPTIN9, TMEM9, CCNE1, ZFAND2A, FLNB, JUN, ATF7IP2, NF1, BMS1, SLC38A10, DKK3, SMOC2, TSC22D2, RAP2B, ZNF706, CDKN1A, CROCC, TNRC6A, ZCCHC24, OMA1, TRIM27, FGF8, BAIAP2L1, NOTCH1, KLF9, ARL4A, PTPN1, MRTFA, TRIM2, PMP22, EMP1, GLS, SUCLG1, IRF2BP2, TENT4A, PARK7, PIM1, EPB41L3, ZNF518A, TRAK1, SPARC, MSH2, DCBLD2, MICAL2, PALM2AKAP2, VEGFC, PREX1, MYO1B, ARHGAP29, SMOX, ZNF629, RBFOX2, ZNF200, SPRED2, CHD7, MMD, LCMT1, MSANTD3-TMEFF1, KLF5, F2RL1, UGP2, CTSB, BICRA, HDAC2, ELOVL5, WEE1, CCNL1, CSNK1A1, RHOB, GPD2, PLXND1, FOXJ2, MSN, YWHAZ, FAM135A, CDC42EP3, TAF1B, TUBGCP3, ASPH, UACA, CFAP418, TMEM200C, ZNF445, USP12, MAP3K8, NFIA, IRF2BPL, SAV1, AZIN1, CDKN2AIP, EFR3A, PSD4, CUX1, SIRT1, HAPSTR1, GNA12, VPS8, MAP2K3, MPRIP, IER5, SCAND3, NAB1, GCNT2, LACTB, EVA1A, ANKRD1, S100A11, HRH1, GALNT15, PISD, RAI14, SLC39A10, TRAM2, CHIC2, METAP1, WASF2, UGCG, ANXA1, AMIGO2, CD47, RNF24, SUB1, TSPYL5, GLI2, ATP6V1G1, CREB1, DNPEP, TPTE, AP2S1, ID1, EML4, KLHDC4, EEA1, HERC4, RHOBTB3, PTK2, PRKCA, TNK2, HPCAL1, ZNF532, HPSE, CLIC4, CLIP4, SOCS3, CTTNBP2NL, WNT6, ITGB1, ZNF736
